Source: Rummagene, which extracts columns of genes from supplementary tables. Genes are given as human symbols even where the study used another organism, and not in the table's order.

Genes (21): ANGPT2, BTG1, CD55, CSF3, CXCL11, CXCL12, CXCL5, CXCL6, CXCL8, CXCL9, FGF13, FN1, IFNB1, IL6, KITLG, PDGFB, PDGFD, PF4, PGF, STAB1, TGFA
Column: path0234-0375-SD6.doc-0-Gene_symbol
Caption: (related to Figure 3). This table shows a list of angiogenic genes that are significantly down-regulated by NIK siRNA in HMVECs

Paper: PMC4194146
